Paper: PMC4963453
Gene lists read by software from the paper's tables and supplementary files (Rummagene). Names were converted to human gene symbols, whatever the organism studied; row order is not kept.

Column: 10549_2016_Article_3892.nxml--Symbol
Caption: breast cancer samples using a strategy analogous to our previous exploration of kinase expression [**1**]  Differential expression of overexpressed phosphatases in ER-negative versus ER-positive breast cancerIMPA2LPIN1PTPLADLGAP5PDP1ACP1PTPRZ1PTPRKPTPRCC12orf5PPP3R1PPA1PPP1CBCDKN3PTPLBCDC25BPTPN2CDC14BSIRPAPPP2R3APTPRFMTMR2NUDT15CDC25ACYCSDUSP11NUDT1IMPAD1PTPN4PTPN22PPP1R3CDUSP4ENPP1INPP4BCILPFBP1PTPRTMTMR9PTPRGCANT1INPP5 J
Genes (40): PTPN4, PDP1, PTPRG, CDKN3, PPP2R3A, DUSP11, CDC14B, CYCS, INPP4B, PPP3R1, TIGAR, PPA1, SIRPA, PTPRC, FBP1, PTPN2, HACD1, ENPP1, NUDT1, PTPRZ1, PTPRK, CANT1, HACD2, PPP1R3C, PTPRF, PPP1CB, DLGAP5, BPNT2, CDC25B, CILP, MTMR2, MTMR9, PTPRT, DUSP4, PTPN22, IMPA2, CDC25A, ACP1, NUDT15, LPIN1

Column: 10549_2016_3892_MOESM3_ESM.docx-0-Supplementary_Table_1_Differential_expression_of_phosphatases_in_three_ER-negative_breast_cancer_subgroups_1
Caption: Supplementary material 3 (DOCX 24 kb)
Genes (18): PPP2R3A, HACD1, CTDSPL, PTPRZ1, PPP1R3C, FBP1, PTPRG, INPP4B, LPIN1, PPP1CB, EYA2, MTMR9, MINPP1, BPNT2, PPP3R1, PTPRK, CILP, DUSP4

Column: 10549_2016_3892_MOESM3_ESM.docx-0-Supplementary_Table_1_Differential_expression_of_phosphatases_in_three_ER-negative_breast_cancer_subgroups_2
Caption: Supplementary material 3 (DOCX 24 kb)
Genes (20): INPP4B, CTDSPL, DUSP4, CILP, IMPA2, MTMR9, PTPN4, DLGAP5, CDC25B, CDKN3, PTPRT, ENPP1, PPP1R3C, CDC25A, PTPRG, PPM1A, FBP1, PTPN2, MINPP1, PTPRF

Column: 10549_2016_3892_MOESM3_ESM.docx-0-Supplementary_Table_1_Differential_expression_of_phosphatases_in_three_ER-negative_breast_cancer_subgroups_3
Caption: Supplementary material 3 (DOCX 24 kb)
Genes (24): SIRPA, PTPRF, LPIN1, HACD1, PPP3R1, PPP2R3A, PTPRZ1, PTPRK, PTPN2, CDKN3, BPNT2, CDC25B, CANT1, PPP1CB, CDC25A, SSH3, IMPA2, DLGAP5, PPM1A, INPP5J, EYA2, G6PC3, PTPN4, PTPRT
